Source: Rummagene, which extracts columns of genes from supplementary tables. Genes are given as human symbols even where the study used another organism, and not in the table's order.

Genes (9): CCN2, COL6A3, COL1A1, ABCB6, DCN, SOD1, COL1A2, GAPDH, VEGFA
Column: v1.xml-TABLE_1-Gene

Genes (8): SOD1, COL1A2, VEGFA, CCN2, COL1A1, COL6A3, DCN, ABCB6
Column: v1.xml-TABLE_IV-Gene

Paper: PMC4082966
